Paper: PMC4116514 (part 1 of 10)
Source: Rummagene, which extracts columns of genes from supplementary tables. Genes are given as human symbols even where the study used another organism, and not in the table's order.

Column: oncotarget-05-3697-s001.xlsx-Human_Kinome_Database-Name
Caption: Biotechnology Information (NCBI) [14] databases, 538 genes had official gene symbols and Entrez IDs (**Supplementary Table S1**)
Genes (383): AAK1, ABL1, ABL2, ACTR2, ACVR1, ACVR1B, ACVR1C, ADCK1, ADCK2, ADCK5, AKT1, AKT2, AKT3, ALK, AMHR2, ARAF, ATM, ATR, AURKB, AURKC, AXL, BCKDK, BCR, BLK, BMP2K, BMPR1A, BMPR1B, BMPR2, BMX, BRAF, BRD2, BRD3, BRD4, BRDT, BRSK1, BRSK2, BTK, BUB1, BUB1B, CAMKV, CASK, CDC42BPG, CDC7, CDK10, CDK11A, CDK12, CDK14, CDK15, CDK16, CDK17, CDK18, CDK2, CDK20, CDK3, CDK4, CDK5, CDK6, CDK7, CDK8, CDK9, CDKL1, CDKL2, CDKL3, CDKL4, CDKL5, CHEK1, CHEK2, CILK1, CIT, CLK1, CLK2, CLK3, CLK4, COQ8A, COQ8B, CSF1R, CSK, CSNK1A1, CSNK1G2, DAPK1, DAPK2, DAPK3, DCLK1, DCLK2, DCLK3, DDR1, DDR2, DYRK1A, DYRK1B, DYRK2, DYRK3, DYRK4, EGFR, EIF2AK1, EIF2AK2, EIF2AK3, EIF2AK4, ERN1, FASTK, FER, FES, FGFR1, FGFR2, FGFR3, FGFR4, FGR, FLT1, FLT3, FLT4, FRK, FYN, GAK, GCK, GRK1, GRK2, GRK3, GRK4, GRK5, GRK6, GSK3A, GSK3B, GUCY2C, GUCY2D, GUCY2F, HCK, HIPK1, HIPK2, HIPK3, HIPK4, HSPB8, HUNK, IGF1R, ILK, INSR, INSRR, IRAK1, IRAK2, IRAK3, IRAK4, ITK, JAK1, JAK2, JAK3, KDR, KIT, KSR1, KSR2, LATS1, LATS2, LCK, LIMK1, LIMK2, LMTK1, LMTK2, LMTK3, LRRK1, LRRK2, LTK, LYN, MAK, MAP2K1, MAP2K2, MAP2K3, MAP2K4, MAP2K5, MAP2K6, MAP2K7, MAP3K1, MAP3K10, MAP3K11, MAP3K13, MAP3K2, MAP3K20, MAP3K21, MAP3K3, MAP3K4, MAP3K5, MAP3K6, MAP3K7, MAP3K8, MAP3K9, MAP4K1, MAP4K4, MAP4K5, MAPK10, MAPK8, MAPK9, MAPKAPK2, MAPKAPK3, MAPKAPK5, MARK1, MARK2, MARK3, MARK4, MAST1, MAST2, MAST3, MAST4, MASTL, MATK, MELK, MERTK, MET, MINK1, MKNK1, MKNK2, MLKL, MOK, MOS, MST1, MST1R, MTOR, MUSK, MYLK, MYLK2, MYLK3, MYLK4, MYO3A, MYO3B, MYT1, NEK1, NEK10, NEK11, NEK2, NEK3, NEK4, NEK5, NEK6, NEK7, NEK8, NEK9, NIM1K, NLK, NPR1, NPR2, NRBP1, NRBP2, NRK, NTRK1, NTRK2, NTRK3, OSR1, PAK1, PAK2, PAK3, PAK4, PAK5, PAK6, PASK, PBK, PDIK1L, PDK1, PDK2, PIK3R4, PIM1, PIM2, PIM3, PINK1, PKD1, PKD2, PKN1, PKN2, PKN3, PLK1, PLK2, PLK3, PLK4, PLK5, PNCK, PRKAA1, PRKAA2, PRKACG, PRKDC, PRKG1, PRKG2, PRKX, PSKH1, PSKH2, PTK2, PTK2B, PTK6, PTK7, RAF1, RET, RIOK1, RIOK2, RIOK3, RIPK1, RIPK2, RIPK3, RIPK4, ROCK1, ROCK2, ROR1, ROR2, ROS1, RPS6KA1, RPS6KA2, RPS6KA3, RPS6KA4, RPS6KA5, RPS6KA6, RPS6KB2, RPS6KC1, RPS6KL1, RYK, SBK1, SCYL1, SCYL2, SCYL3, SGK1, SGK2, SGK3, SIK2, SIK3, SLK, SMG1, SNRK, SPEG, SRC, SRM, SRPK1, SRPK2, SRPK3, STK10, STK11, STK17A, STK17B, STK24, STK25, STK26, STK3, STK32A, STK32B, STK32C, STK33, STK35, STK38L, STK40, STKLD1, STYK1, SYK, TAF1, TAF1L, TAOK2, TBCK, TBK1, TEC, TEK, TESK1, TESK2, TEX14, TIE1, TLK1, TLK2, TNIK, TNK1, TNK2, TP53RK, TRRAP, TSSK1B, TSSK2, TSSK3, TSSK4, TSSK6, TTBK1, TTBK2, TTK, TTN, TWF2, TXK, TYK2, TYRO3, UHMK1, ULK1, ULK2, ULK3, ULK4, VRK1, VRK2, VRK3, WHR1, ZAP70

Column: oncotarget-05-3697-s001.xlsx-Human_Kinome_Database-Entrez_Symbol_Original
Caption: Biotechnology Information (NCBI) [14] databases, 538 genes had official gene symbols and Entrez IDs (**Supplementary Table S1**)
Genes (511): AAK1, ABL1, ABL2, ACVR1, ACVR1B, ACVR1C, ACVR2A, ACVR2B, ACVRL1, ADCK1, ADCK2, ADCK5, AKT1, AKT2, AKT3, ALK, ALPK1, ALPK2, ALPK3, AMHR2, ANKK1, ARAF, ATM, ATR, AURKA, AURKB, AURKC, AXL, BCKDK, BCR, BLK, BMP2K, BMPR1A, BMPR1B, BMPR2, BMX, BRAF, BRD2, BRD3, BRD4, BRDT, BRSK1, BRSK2, BTK, BUB1, BUB1B, CAMK1, CAMK1D, CAMK1G, CAMK2A, CAMK2B, CAMK2D, CAMK2G, CAMK4, CAMKK1, CAMKK2, CAMKV, CASK, CDC42BPA, CDC42BPB, CDC42BPG, CDC7, CDK10, CDK11A, CDK12, CDK13, CDK14, CDK15, CDK16, CDK17, CDK18, CDK19, CDK2, CDK20, CDK3, CDK4, CDK5, CDK6, CDK7, CDK8, CDK9, CDKL1, CDKL2, CDKL3, CDKL4, CDKL5, CHEK1, CHEK2, CHUK, CILK1, CIT, CLK1, CLK2, CLK3, CLK4, COQ8A, COQ8B, CSF1R, CSK, CSNK1A1, CSNK1A1L, CSNK1D, CSNK1E, CSNK1G1, CSNK1G2, CSNK1G3, CSNK2A1, CSNK2A2, DAPK1, DAPK2, DAPK3, DCLK1, DCLK2, DCLK3, DDR1, DDR2, DMPK, DSTYK, DYRK1A, DYRK1B, DYRK2, DYRK3, DYRK4, EEF2K, EGFR, EIF2AK1, EIF2AK2, EIF2AK3, EIF2AK4, EPHA1, EPHA10, EPHA2, EPHA3, EPHA4, EPHA5, EPHA6, EPHA7, EPHA8, EPHB1, EPHB2, EPHB3, EPHB4, EPHB6, ERBB2, ERBB3, ERBB4, ERN1, ERN2, FASTK, FER, FES, FGFR1, FGFR2, FGFR3, FGFR4, FGR, FLT1, FLT3, FLT4, FRK, FYN, GAK, GRK1, GRK2, GRK3, GRK4, GRK5, GRK6, GRK7, GSK3A, GSK3B, GUCY2C, GUCY2D, GUCY2F, HASPIN, HCK, HIPK1, HIPK2, HIPK3, HIPK4, HSPB8, HUNK, IGF1R, IKBKB, IKBKE, ILK, INSR, INSRR, IRAK1, IRAK2, IRAK3, IRAK4, ITK, JAK1, JAK2, JAK3, KALRN, KDR, KIT, KSR1, KSR2, LATS1, LATS2, LCK, LIMK1, LIMK2, LMTK1, LMTK2, LMTK3, LRRK1, LRRK2, LTK, LYN, MAK, MAP2K1, MAP2K2, MAP2K3, MAP2K4, MAP2K5, MAP2K6, MAP2K7, MAP3K1, MAP3K10, MAP3K11, MAP3K12, MAP3K13, MAP3K14, MAP3K15, MAP3K19, MAP3K2, MAP3K20, MAP3K3, MAP3K4, MAP3K5, MAP3K6, MAP3K7, MAP3K8, MAP3K9, MAP4K1, MAP4K2, MAP4K3, MAP4K4, MAP4K5, MAPK1, MAPK10, MAPK11, MAPK12, MAPK13, MAPK14, MAPK15, MAPK3, MAPK4, MAPK6, MAPK7, MAPK8, MAPK9, MAPKAPK2, MAPKAPK3, MAPKAPK5, MARK1, MARK2, MARK3, MARK4, MAST1, MAST2, MAST3, MAST4, MASTL, MATK, MELK, MERTK, MET, MINK1, MKNK1, MKNK2, MLKL, MOK, MOS, MST1R, MTOR, MUSK, MYLK, MYLK2, MYLK4, MYO3A, MYO3B, NEK1, NEK10, NEK11, NEK2, NEK3, NEK4, NEK5, NEK6, NEK7, NEK8, NEK9, NIM1K, NLK, NPR1, NPR2, NRBP1, NRBP2, NRK, NTRK1, NTRK2, NTRK3, NUAK1, NUAK2, OBSCN, OXSR1, PAK1, PAK2, PAK3, PAK4, PAK5, PAK6, PASK, PBK, PDGFRA, PDGFRB, PDIK1L, PDK1, PDK2, PDK3, PDK4, PDPK1, PEAK1, PHKG1, PHKG2, PIK3R4, PIM1, PIM2, PIM3, PINK1, PKDCC, PKMYT1, PKN1, PKN2, PKN3, PLK1, PLK2, PLK3, PLK4, PLK5, PNCK, PRAG1, PRKAA1, PRKAA2, PRKACA, PRKACB, PRKACG, PRKCA, PRKCB, PRKCD, PRKCE, PRKCG, PRKCH, PRKCI, PRKCQ, PRKCZ, PRKD1, PRKD2, PRKD3, PRKDC, PRKG1, PRKG2, PRKX, PRP4K, PSKH1, PSKH2, PTK2, PTK2B, PTK6, PTK7, PXK, RAF1, RET, RIOK1, RIOK2, RIOK3, RIPK1, RIPK2, RIPK3, RIPK4, RNASEL, ROCK1, ROCK2, ROR1, ROR2, ROS1, RPS6KA1, RPS6KA2, RPS6KA3, RPS6KA4, RPS6KA5, RPS6KA6, RPS6KB1, RPS6KB2, RPS6KC1, RPS6KL1, RSKR, RYK, SBK1, SBK2, SCYL1, SCYL2, SCYL3, SGK1, SGK2, SGK3, SIK1, SIK2, SIK3, SLK, SMG1, SNRK, SPEG, SRC, SRMS, SRPK1, SRPK2, SRPK3, STK10, STK11, STK16, STK17A, STK17B, STK24, STK25, STK26, STK3, STK31, STK32A, STK32B, STK32C, STK33, STK35, STK36, STK38, STK38L, STK39, STK4, STK40, STKLD1, STRADA, STRADB, STYK1, SYK, TAF1, TAF1L, TAOK1, TAOK2, TAOK3, TBCK, TBK1, TEC, TEK, TESK1, TESK2, TEX14, TGFBR1, TGFBR2, TIE1, TLK1, TLK2, TNIK, TNK1, TNK2, TNNI3K, TP53RK, TRIB1, TRIB2, TRIB3, TRIM24, TRIM28, TRIM33, TRIO, TRPM6, TRPM7, TRRAP, TSSK1B, TSSK2, TSSK3, TSSK4, TSSK6, TTBK1, TTBK2, TTK, TTN, TWF2, TXK, TYK2, TYRO3, UHMK1, ULK1, ULK2, ULK3, ULK4, VRK1, VRK2, VRK3, WEE1, WEE2, WHR1, WNK1, WNK2, WNK3, WNK4, YES1, ZAP70

Column: oncotarget-05-3697-s001.xlsx-Human_Kinome_Database-Entrez_Symbol_NCBI
Caption: Biotechnology Information (NCBI) [14] databases, 538 genes had official gene symbols and Entrez IDs (**Supplementary Table S1**)
Genes (514): AAK1, ABL1, ABL2, ACVR1, ACVR1B, ACVR1C, ACVR2A, ACVR2B, ACVRL1, ADCK1, ADCK2, ADCK5, AKT1, AKT2, AKT3, ALK, ALPK1, ALPK2, ALPK3, AMHR2, ANKK1, ARAF, ATM, ATR, AURKA, AURKB, AURKC, AXL, BCKDK, BCR, BLK, BMP2K, BMPR1A, BMPR1B, BMPR2, BMX, BRAF, BRD2, BRD3, BRD4, BRDT, BRSK1, BRSK2, BTK, BUB1, BUB1B, CAMK1, CAMK1D, CAMK1G, CAMK2A, CAMK2B, CAMK2D, CAMK2G, CAMK4, CAMKK1, CAMKK2, CAMKV, CASK, CDC42BPA, CDC42BPB, CDC42BPG, CDC7, CDK1, CDK10, CDK11A, CDK12, CDK13, CDK14, CDK15, CDK16, CDK17, CDK18, CDK19, CDK2, CDK20, CDK3, CDK4, CDK5, CDK6, CDK7, CDK8, CDK9, CDKL1, CDKL2, CDKL3, CDKL4, CDKL5, CHEK1, CHEK2, CHUK, CILK1, CIT, CLK1, CLK2, CLK3, CLK4, COQ8A, COQ8B, CSF1R, CSK, CSNK1A1, CSNK1A1L, CSNK1D, CSNK1E, CSNK1G1, CSNK1G2, CSNK1G3, CSNK2A1, CSNK2A2, DAPK1, DAPK2, DAPK3, DCLK1, DCLK2, DCLK3, DDR1, DDR2, DMPK, DSTYK, DYRK1A, DYRK1B, DYRK2, DYRK3, DYRK4, EEF2K, EGFR, EIF2AK1, EIF2AK2, EIF2AK3, EIF2AK4, EPHA1, EPHA10, EPHA2, EPHA3, EPHA4, EPHA5, EPHA6, EPHA7, EPHA8, EPHB1, EPHB2, EPHB3, EPHB4, EPHB6, ERBB2, ERBB3, ERBB4, ERN1, ERN2, FASTK, FER, FES, FGFR1, FGFR2, FGFR3, FGFR4, FGR, FLT1, FLT3, FLT4, FRK, FYN, GAK, GRK1, GRK2, GRK3, GRK4, GRK5, GRK6, GRK7, GSK3A, GSK3B, GUCY2C, GUCY2D, GUCY2F, HASPIN, HCK, HIPK1, HIPK2, HIPK3, HIPK4, HSPB8, HUNK, IGF1R, IKBKB, IKBKE, ILK, INSR, INSRR, IRAK1, IRAK2, IRAK3, IRAK4, ITK, JAK1, JAK2, JAK3, KALRN, KDR, KIT, KSR1, KSR2, LATS1, LATS2, LCK, LIMK1, LIMK2, LMTK1, LMTK2, LMTK3, LRRK1, LRRK2, LTK, LYN, MAK, MAP2K1, MAP2K2, MAP2K3, MAP2K4, MAP2K5, MAP2K6, MAP2K7, MAP3K1, MAP3K10, MAP3K11, MAP3K12, MAP3K13, MAP3K14, MAP3K15, MAP3K19, MAP3K2, MAP3K20, MAP3K3, MAP3K4, MAP3K5, MAP3K6, MAP3K7, MAP3K8, MAP3K9, MAP4K1, MAP4K2, MAP4K3, MAP4K4, MAP4K5, MAPK1, MAPK10, MAPK11, MAPK12, MAPK13, MAPK14, MAPK15, MAPK3, MAPK4, MAPK6, MAPK7, MAPK8, MAPK9, MAPKAPK2, MAPKAPK3, MAPKAPK5, MARK1, MARK2, MARK3, MARK4, MAST1, MAST2, MAST3, MAST4, MASTL, MATK, MELK, MERTK, MET, MINK1, MKNK1, MKNK2, MLKL, MOK, MOS, MST1R, MTOR, MUSK, MYLK, MYLK2, MYLK3, MYLK4, MYO3A, MYO3B, NEK1, NEK10, NEK11, NEK2, NEK3, NEK4, NEK5, NEK6, NEK7, NEK8, NEK9, NIM1K, NLK, NPR1, NPR2, NRBP1, NRBP2, NRK, NTRK1, NTRK2, NTRK3, NUAK1, NUAK2, OBSCN, OXSR1, PAK1, PAK2, PAK3, PAK4, PAK5, PAK6, PASK, PBK, PDGFRA, PDGFRB, PDIK1L, PDK1, PDK2, PDK3, PDK4, PDPK1, PEAK1, PHKG1, PHKG2, PIK3R4, PIM1, PIM2, PIM3, PINK1, PKDCC, PKMYT1, PKN1, PKN2, PKN3, PLK1, PLK2, PLK3, PLK4, PLK5, PNCK, POMK, PRAG1, PRKAA1, PRKAA2, PRKACA, PRKACB, PRKACG, PRKCA, PRKCB, PRKCD, PRKCE, PRKCG, PRKCH, PRKCI, PRKCQ, PRKCZ, PRKD1, PRKD2, PRKD3, PRKDC, PRKG1, PRKG2, PRKX, PRP4K, PSKH1, PSKH2, PTK2, PTK2B, PTK6, PTK7, PXK, RAF1, RET, RIOK1, RIOK2, RIOK3, RIPK1, RIPK2, RIPK3, RIPK4, RNASEL, ROCK1, ROCK2, ROR1, ROR2, ROS1, RPS6KA1, RPS6KA2, RPS6KA3, RPS6KA4, RPS6KA5, RPS6KA6, RPS6KB1, RPS6KB2, RPS6KC1, RPS6KL1, RSKR, RYK, SBK1, SBK2, SCYL1, SCYL2, SCYL3, SGK1, SGK2, SGK3, SIK1, SIK2, SIK3, SLK, SMG1, SNRK, SPEG, SRC, SRMS, SRPK1, SRPK2, SRPK3, STK10, STK11, STK16, STK17A, STK17B, STK24, STK25, STK26, STK3, STK31, STK32A, STK32B, STK32C, STK33, STK35, STK36, STK38, STK38L, STK39, STK4, STK40, STKLD1, STRADA, STRADB, STYK1, SYK, TAF1, TAF1L, TAOK1, TAOK2, TAOK3, TBCK, TBK1, TEC, TEK, TESK1, TESK2, TEX14, TGFBR1, TGFBR2, TIE1, TLK1, TLK2, TNIK, TNK1, TNK2, TNNI3K, TP53RK, TRIB1, TRIB2, TRIB3, TRIM24, TRIM28, TRIM33, TRIO, TRPM6, TRPM7, TRRAP, TSSK1B, TSSK2, TSSK3, TSSK4, TSSK6, TTBK1, TTBK2, TTK, TTN, TWF2, TXK, TYK2, TYRO3, UHMK1, ULK1, ULK2, ULK3, ULK4, VRK1, VRK2, VRK3, WEE1, WEE2, WHR1, WNK1, WNK2, WNK3, WNK4, YES1, ZAP70

Column: oncotarget-05-3697-s001.xlsx-Human_Kinome_Database-Subfamily
Caption: Biotechnology Information (NCBI) [14] databases, 538 genes had official gene symbols and Entrez IDs (**Supplementary Table S1**)
Genes (73): ATM, ATP7A, ATR, BCKDK, BMP2K, CDK10, CDK11A, CDK12, CDK20, CDK4, CDK5, CDK7, CDK8, CDK9, CHEK1, CIT, DAPK1, DLL1, DYRK1A, DYRK2, EIF2AK1, EIF2AK2, EIF2AK3, EIF2AK4, GAK, HUNK, ILK, KSR1, LIMK1, MAP2K1, MAP2K3, MAP2K4, MAP2K5, MAP3K1, MAP3K13, MAP3K2, MAP3K20, MAP3K4, MAP4K5, MAPK15, MAPK3, MAPK7, MAPK8, MARK1, MASTL, MELK, MSN, MTOR, NEK1, NEK10, NEK11, NEK2, NEK4, NEK6, NEK8, NIM1K, PASK, PLK1, PLK2, PLK4, PRKDC, RIOK1, RIOK2, SIK1, SIK2, SLK, SMG1, SNRK, SPG21, SRM, STK16, TRRAP, ZHX2

Column: oncotarget-05-3697-s001.xlsx-Human_Kinome_Database-Old_Name
Caption: Biotechnology Information (NCBI) [14] databases, 538 genes had official gene symbols and Entrez IDs (**Supplementary Table S1**)
Genes (379): AAK1, ACTR2, ACVR1, ACVR1B, ACVR1C, ADCK1, ADCK2, ADCK5, AKT1, AKT2, AKT3, ALK, AMHR2, ARAF, ATM, ATR, AURKB, AURKC, AXL, BCKDK, BCR, BLK, BMP2K, BMPR1A, BMPR1B, BMPR2, BMX, BRAF, BRD2, BRD3, BRD4, BRDT, BRSK1, BRSK2, BTK, BUB1, BUB1B, CAMKV, CASK, CDC42BPG, CDC7, CDK10, CDK11A, CDK12, CDK14, CDK15, CDK16, CDK17, CDK18, CDK2, CDK20, CDK3, CDK4, CDK5, CDK6, CDK7, CDK8, CDK9, CDKL1, CDKL2, CDKL3, CDKL4, CDKL5, CHEK1, CHEK2, CILK1, CIT, CLK1, CLK2, CLK3, CLK4, COQ8A, COQ8B, CSF1R, CSK, CSNK1A1, CSNK1G2, DAPK1, DAPK2, DAPK3, DCLK1, DCLK2, DCLK3, DDR1, DDR2, DYRK1A, DYRK1B, DYRK2, DYRK3, DYRK4, EGFR, EIF2AK1, EIF2AK2, EIF2AK3, EIF2AK4, ERN1, FASTK, FER, FES, FGFR1, FGFR2, FGFR3, FGFR4, FGR, FLT1, FLT3, FLT4, FRK, FYN, GAK, GCK, GRK1, GRK2, GRK3, GRK4, GRK5, GRK6, GSK3A, GSK3B, GUCY2C, GUCY2D, GUCY2F, HCK, HIPK1, HIPK2, HIPK3, HIPK4, HSPB8, HUNK, IGF1R, ILK, INSR, INSRR, IRAK1, IRAK2, IRAK3, IRAK4, ITK, JAK1, JAK2, JAK3, KDR, KIT, KSR1, KSR2, LATS1, LATS2, LCK, LIMK1, LIMK2, LMTK1, LMTK2, LMTK3, LRRK1, LRRK2, LTK, LYN, MAK, MAP2K1, MAP2K2, MAP2K3, MAP2K4, MAP2K5, MAP2K6, MAP2K7, MAP3K1, MAP3K10, MAP3K11, MAP3K13, MAP3K2, MAP3K20, MAP3K21, MAP3K3, MAP3K4, MAP3K5, MAP3K6, MAP3K7, MAP3K8, MAP3K9, MAP4K1, MAP4K4, MAP4K5, MAPK10, MAPK8, MAPK9, MAPKAPK2, MAPKAPK3, MAPKAPK5, MARK1, MARK2, MARK3, MARK4, MAST1, MAST2, MAST3, MAST4, MASTL, MATK, MELK, MERTK, MET, MINK1, MKNK1, MKNK2, MLKL, MOK, MOS, MST1, MST1R, MTOR, MUSK, MYLK, MYLK2, MYLK3, MYLK4, MYO3A, MYO3B, MYT1, NEK1, NEK10, NEK11, NEK2, NEK3, NEK4, NEK5, NEK6, NEK7, NEK8, NEK9, NIM1K, NLK, NPR1, NPR2, NRBP1, NRBP2, NRK, NTRK1, NTRK2, NTRK3, OSR1, PAK1, PAK2, PAK3, PAK4, PAK5, PAK6, PASK, PBK, PDIK1L, PDK1, PDK2, PIK3R4, PIM1, PIM2, PIM3, PINK1, PKD1, PKD2, PKN1, PKN2, PKN3, PLK1, PLK2, PLK3, PLK4, PNCK, PRKAA1, PRKAA2, PRKACG, PRKDC, PRKG1, PRKG2, PRKX, PSKH1, PSKH2, PTK2, PTK2B, PTK6, PTK7, RAF1, RET, RIOK1, RIOK2, RIOK3, RIPK1, RIPK2, RIPK3, RIPK4, ROCK1, ROCK2, ROR1, ROR2, ROS1, RPS6KA1, RPS6KA2, RPS6KA3, RPS6KA4, RPS6KA5, RPS6KA6, RPS6KB2, RPS6KC1, RPS6KL1, RYK, SBK1, SCYL1, SCYL2, SCYL3, SGK1, SGK2, SGK3, SIK2, SIK3, SLK, SMG1, SNRK, SPEG, SRC, SRM, SRPK1, SRPK2, SRPK3, STK10, STK11, STK17A, STK17B, STK24, STK25, STK26, STK3, STK32A, STK32B, STK32C, STK33, STK35, STK38L, STK40, STKLD1, STYK1, SYK, TAF1, TAF1L, TAOK2, TBCK, TBK1, TEC, TEK, TESK1, TESK2, TEX14, TIE1, TLK1, TLK2, TNIK, TNK1, TNK2, TP53RK, TRRAP, TSSK1B, TSSK2, TSSK3, TSSK4, TSSK6, TTBK1, TTBK2, TTK, TTN, TXK, TYK2, TYRO3, UHMK1, ULK1, ULK2, ULK3, ULK4, VRK1, VRK2, VRK3, WHR1, ZAP70

Column: oncotarget-05-3697-s001.xlsx-Human_Kinome_Database-Entrez_Symbol
Caption: Biotechnology Information (NCBI) [14] databases, 538 genes had official gene symbols and Entrez IDs (**Supplementary Table S1**)
Genes (494): AAK1, ABL1, ABL2, ACVR1, ACVR1B, ACVR1C, ACVR2A, ACVR2B, ACVRL1, ADCK1, ADCK2, ADCK5, AKT1, AKT2, AKT3, ALK, ALPK1, ALPK2, ALPK3, AMHR2, ANKK1, ARAF, ATM, ATR, AURKA, AURKB, AURKC, AXL, BCKDK, BCR, BLK, BMP2K, BMPR1A, BMPR1B, BMPR2, BMX, BRAF, BRD2, BRD3, BRD4, BRDT, BRSK1, BRSK2, BTK, BUB1, BUB1B, CAMK1, CAMK1D, CAMK1G, CAMK2A, CAMK2B, CAMK2D, CAMK2G, CAMK4, CAMKK1, CAMKK2, CAMKV, CASK, CDC42BPA, CDC42BPB, CDC42BPG, CDC7, CDK10, CDK11A, CDK12, CDK13, CDK14, CDK15, CDK16, CDK17, CDK18, CDK19, CDK2, CDK20, CDK3, CDK4, CDK5, CDK6, CDK7, CDK8, CDK9, CDKL1, CDKL2, CDKL3, CDKL4, CDKL5, CHEK1, CHEK2, CHUK, CILK1, CIT, CLK1, CLK2, CLK3, CLK4, COQ8A, COQ8B, CSF1R, CSK, CSNK1A1, CSNK1A1L, CSNK1D, CSNK1E, CSNK1G1, CSNK1G2, CSNK1G3, CSNK2A1, CSNK2A2, DAPK1, DAPK2, DAPK3, DCLK1, DCLK2, DCLK3, DDR1, DDR2, DMPK, DSTYK, DYRK1A, DYRK1B, DYRK2, DYRK3, DYRK4, EEF2K, EGFR, EIF2AK1, EIF2AK2, EIF2AK3, EIF2AK4, EPHA1, EPHA10, EPHA2, EPHA3, EPHA4, EPHA5, EPHA6, EPHA7, EPHA8, EPHB1, EPHB2, EPHB3, EPHB4, EPHB6, ERBB2, ERBB3, ERBB4, ERN1, ERN2, FASTK, FER, FES, FGFR1, FGFR2, FGFR3, FGFR4, FGR, FLT1, FLT3, FLT4, FRK, FYN, GAK, GRK1, GRK2, GRK3, GRK4, GRK5, GRK6, GRK7, GSK3A, GSK3B, GUCY2C, GUCY2D, GUCY2F, HASPIN, HCK, HIPK1, HIPK2, HIPK3, HIPK4, HSPB8, HUNK, IGF1R, IKBKB, IKBKE, ILK, INSR, INSRR, IRAK1, IRAK2, IRAK3, IRAK4, ITK, JAK1, JAK2, JAK3, KALRN, KDR, KIT, KSR1, KSR2, LATS1, LATS2, LCK, LIMK1, LIMK2, LMTK1, LMTK2, LMTK3, LRRK1, LRRK2, LTK, LYN, MAK, MAP2K1, MAP2K2, MAP2K3, MAP2K4, MAP2K5, MAP2K6, MAP2K7, MAP3K1, MAP3K10, MAP3K11, MAP3K12, MAP3K13, MAP3K14, MAP3K15, MAP3K19, MAP3K2, MAP3K20, MAP3K3, MAP3K4, MAP3K5, MAP3K6, MAP3K7, MAP3K8, MAP3K9, MAP4K1, MAP4K2, MAP4K3, MAP4K4, MAP4K5, MAPK1, MAPK10, MAPK11, MAPK12, MAPK13, MAPK14, MAPK15, MAPK3, MAPK4, MAPK6, MAPK7, MAPK8, MAPK9, MAPKAPK2, MAPKAPK3, MAPKAPK5, MARK1, MARK2, MARK3, MARK4, MAST1, MAST2, MAST3, MASTL, MATK, MELK, MERTK, MET, MINK1, MKNK1, MKNK2, MLKL, MOS, MST1R, MTOR, MUSK, MYLK, MYLK2, MYO3A, MYO3B, NEK1, NEK10, NEK11, NEK2, NEK3, NEK4, NEK5, NEK6, NEK7, NEK8, NEK9, NLK, NPR1, NPR2, NRBP1, NRBP2, NRK, NTRK1, NTRK2, NTRK3, NUAK1, NUAK2, OBSCN, OXSR1, PAK1, PAK2, PAK3, PAK4, PAK5, PAK6, PASK, PBK, PDGFRA, PDGFRB, PDIK1L, PDK1, PDK2, PDK3, PDK4, PDPK1, PHKG1, PHKG2, PIK3R4, PIM1, PIM2, PIM3, PINK1, PKMYT1, PKN1, PKN2, PKN3, PLK1, PLK2, PLK3, PLK4, PNCK, PRKAA1, PRKAA2, PRKACA, PRKACB, PRKACG, PRKCA, PRKCB, PRKCD, PRKCE, PRKCG, PRKCH, PRKCI, PRKCQ, PRKCZ, PRKD1, PRKD2, PRKD3, PRKDC, PRKG1, PRKG2, PRKX, PRP4K, PSKH1, PSKH2, PTK2, PTK2B, PTK6, PTK7, PXK, RAF1, RET, RIOK1, RIOK2, RIOK3, RIPK1, RIPK2, RIPK3, RIPK4, RNASEL, ROCK1, ROCK2, ROR1, ROR2, ROS1, RPS6KA1, RPS6KA2, RPS6KA3, RPS6KA4, RPS6KA5, RPS6KA6, RPS6KB1, RPS6KB2, RPS6KC1, RPS6KL1, RYK, SBK1, SCYL1, SCYL2, SCYL3, SGK1, SGK2, SGK3, SIK2, SLK, SMG1, SNRK, SRC, SRMS, SRPK1, SRPK2, SRPK3, STK10, STK11, STK16, STK17A, STK17B, STK24, STK25, STK3, STK31, STK32A, STK32B, STK32C, STK33, STK35, STK36, STK38, STK38L, STK39, STK4, STK40, STKLD1, STRADA, STRADB, STYK1, SYK, TAF1, TAF1L, TAOK1, TAOK2, TAOK3, TBK1, TEC, TEK, TESK1, TESK2, TEX14, TGFBR1, TGFBR2, TIE1, TLK1, TLK2, TNIK, TNK1, TNK2, TNNI3K, TP53RK, TRIB1, TRIB2, TRIB3, TRIM24, TRIM28, TRIM33, TRIO, TRPM6, TRPM7, TRRAP, TSSK1B, TSSK2, TSSK3, TSSK4, TSSK6, TTBK1, TTBK2, TTK, TTN, TXK, TYK2, TYRO3, UHMK1, ULK1, ULK2, ULK3, ULK4, VRK1, VRK2, VRK3, WEE1, WHR1, WNK1, WNK2, WNK3, WNK4, YES1, ZAP70

Column: oncotarget-05-3697-s001.xlsx-Human_Kinome_Database-Entrez_symbol_from_nomenclature_authority
Caption: Biotechnology Information (NCBI) [14] databases, 538 genes had official gene symbols and Entrez IDs (**Supplementary Table S1**)
Genes (491): AAK1, ABL1, ABL2, ACVR1, ACVR1B, ACVR1C, ACVR2A, ACVR2B, ACVRL1, ADCK1, ADCK2, ADCK5, AKT1, AKT2, AKT3, ALK, ALPK1, ALPK2, ALPK3, AMHR2, ANKK1, ARAF, ATM, ATR, AURKA, AURKB, AURKC, AXL, BCKDK, BCR, BLK, BMP2K, BMPR1A, BMPR1B, BMPR2, BMX, BRAF, BRD2, BRD3, BRD4, BRDT, BRSK1, BRSK2, BTK, BUB1, BUB1B, CAMK1, CAMK1D, CAMK1G, CAMK2A, CAMK2B, CAMK2D, CAMK2G, CAMK4, CAMKK1, CAMKK2, CAMKV, CASK, CDC42BPA, CDC42BPB, CDC42BPG, CDC7, CDK10, CDK11A, CDK12, CDK13, CDK14, CDK15, CDK16, CDK17, CDK18, CDK19, CDK2, CDK20, CDK3, CDK4, CDK5, CDK6, CDK7, CDK8, CDK9, CDKL1, CDKL2, CDKL3, CDKL4, CDKL5, CHEK1, CHEK2, CHUK, CILK1, CIT, CLK1, CLK2, CLK3, CLK4, COQ8A, COQ8B, CSF1R, CSK, CSNK1A1, CSNK1A1L, CSNK1D, CSNK1E, CSNK1G1, CSNK1G2, CSNK1G3, CSNK2A1, CSNK2A2, DAPK1, DAPK2, DAPK3, DCLK1, DCLK2, DCLK3, DDR1, DDR2, DMPK, DSTYK, DYRK1A, DYRK1B, DYRK2, DYRK3, DYRK4, EEF2K, EGFR, EIF2AK1, EIF2AK2, EIF2AK3, EIF2AK4, EPHA1, EPHA10, EPHA2, EPHA3, EPHA4, EPHA5, EPHA6, EPHA7, EPHA8, EPHB1, EPHB2, EPHB3, EPHB4, EPHB6, ERBB2, ERBB3, ERBB4, ERN1, ERN2, FASTK, FER, FES, FGFR1, FGFR2, FGFR3, FGFR4, FGR, FLT1, FLT3, FLT4, FRK, FYN, GAK, GRK1, GRK2, GRK3, GRK4, GRK5, GRK6, GRK7, GSK3A, GSK3B, GUCY2C, GUCY2D, GUCY2F, HASPIN, HCK, HIPK1, HIPK2, HIPK3, HIPK4, HSPB8, HUNK, IGF1R, IKBKB, IKBKE, ILK, INSR, INSRR, IRAK1, IRAK2, IRAK3, IRAK4, ITK, JAK1, JAK2, JAK3, KALRN, KDR, KIT, KSR1, KSR2, LATS1, LATS2, LCK, LIMK1, LIMK2, LMTK1, LMTK2, LMTK3, LRRK1, LRRK2, LTK, LYN, MAK, MAP2K1, MAP2K2, MAP2K3, MAP2K4, MAP2K5, MAP2K6, MAP2K7, MAP3K1, MAP3K10, MAP3K11, MAP3K12, MAP3K13, MAP3K14, MAP3K15, MAP3K19, MAP3K2, MAP3K3, MAP3K4, MAP3K5, MAP3K6, MAP3K7, MAP3K8, MAP3K9, MAP4K1, MAP4K2, MAP4K3, MAP4K4, MAP4K5, MAPK1, MAPK10, MAPK11, MAPK12, MAPK13, MAPK14, MAPK15, MAPK3, MAPK4, MAPK6, MAPK7, MAPK8, MAPK9, MAPKAPK2, MAPKAPK3, MAPKAPK5, MARK1, MARK2, MARK3, MARK4, MAST1, MAST2, MAST3, MASTL, MATK, MELK, MERTK, MET, MINK1, MKNK1, MKNK2, MLKL, MOS, MST1R, MTOR, MUSK, MYLK, MYLK2, MYO3A, MYO3B, NEK1, NEK10, NEK11, NEK2, NEK3, NEK4, NEK5, NEK6, NEK7, NEK8, NEK9, NLK, NPR1, NPR2, NRBP1, NRBP2, NRK, NTRK1, NTRK2, NTRK3, NUAK1, NUAK2, OBSCN, OXSR1, PAK1, PAK2, PAK3, PAK4, PAK5, PAK6, PASK, PBK, PDGFRA, PDGFRB, PDIK1L, PDK1, PDK2, PDK3, PDK4, PDPK1, PHKG1, PHKG2, PIK3R4, PIM1, PIM2, PIM3, PINK1, PKMYT1, PKN1, PKN2, PKN3, PLK1, PLK2, PLK3, PLK4, PNCK, PRKAA1, PRKAA2, PRKACA, PRKACB, PRKACG, PRKCA, PRKCB, PRKCD, PRKCE, PRKCG, PRKCH, PRKCI, PRKCQ, PRKCZ, PRKD1, PRKD2, PRKD3, PRKDC, PRKG1, PRKG2, PRKX, PRP4K, PSKH1, PSKH2, PTK2, PTK2B, PTK6, PTK7, PXK, RAF1, RET, RIOK1, RIOK2, RIOK3, RIPK1, RIPK2, RIPK3, RIPK4, RNASEL, ROCK1, ROCK2, ROR1, ROR2, ROS1, RPS6KA1, RPS6KA2, RPS6KA3, RPS6KA4, RPS6KA5, RPS6KA6, RPS6KB1, RPS6KB2, RPS6KC1, RPS6KL1, RYK, SBK1, SCYL1, SCYL2, SCYL3, SGK1, SGK2, SGK3, SIK2, SLK, SNRK, SRC, SRMS, SRPK1, SRPK2, SRPK3, STK10, STK11, STK16, STK17A, STK17B, STK24, STK25, STK3, STK31, STK32A, STK32B, STK32C, STK33, STK35, STK36, STK38, STK38L, STK39, STK4, STK40, STKLD1, STRADB, STYK1, SYK, TAF1, TAF1L, TAOK1, TAOK2, TAOK3, TBK1, TEC, TEK, TESK1, TESK2, TEX14, TGFBR1, TGFBR2, TIE1, TLK1, TLK2, TNIK, TNK1, TNK2, TNNI3K, TP53RK, TRIB1, TRIB2, TRIB3, TRIM24, TRIM28, TRIM33, TRIO, TRPM6, TRPM7, TRRAP, TSSK1B, TSSK2, TSSK3, TSSK4, TSSK6, TTBK1, TTBK2, TTK, TTN, TXK, TYK2, TYRO3, UHMK1, ULK1, ULK2, ULK3, ULK4, VRK1, VRK2, VRK3, WEE1, WHR1, WNK1, WNK2, WNK3, WNK4, YES1, ZAP70

Column: oncotarget-05-3697-s001.xlsx-KSIN-Kinases_NCBI_Gene_symbol
Caption: Biotechnology Information (NCBI) [14] databases, 538 genes had official gene symbols and Entrez IDs (**Supplementary Table S1**)
Genes (356): AAK1, ABL1, ABL2, ACVR1, ACVR1B, ACVR2A, ACVR2B, ACVRL1, AKT1, AKT2, AKT3, ALK, ARAF, ATM, ATR, AURKA, AURKB, AURKC, AXL, BCR, BLK, BMP2K, BMPR1A, BMPR1B, BMPR2, BMX, BRAF, BRD4, BRSK1, BRSK2, BTK, BUB1, CAMK1, CAMK1D, CAMK1G, CAMK2A, CAMK2B, CAMK2D, CAMK2G, CAMK4, CAMKK1, CAMKK2, CASK, CDC42BPA, CDC7, CDK19, CDK2, CDK3, CDK4, CDK5, CDK6, CDK7, CDK8, CDK9, CDKL3, CDKL5, CHEK1, CHEK2, CHUK, CILK1, CIT, CLK1, CLK2, CLK3, CLK4, CSK, CSNK1A1, CSNK1A1L, CSNK1D, CSNK1E, CSNK1G1, CSNK1G2, CSNK1G3, CSNK2A1, CSNK2A2, DAPK1, DAPK3, DCLK1, DCLK2, DDR1, DDR2, DMPK, DYRK1A, DYRK1B, DYRK2, DYRK3, DYRK4, EEF2K, EGFR, EIF2AK1, EIF2AK2, EIF2AK3, EIF2AK4, EPHA2, EPHA3, EPHB1, EPHB2, EPHB3, ERBB2, FASTK, FER, FES, FGFR1, FGFR2, FGFR3, FGFR4, FGR, FLT3, FRK, FYN, GRK2, GRK3, GRK4, GRK5, GRK6, GSK3A, GSK3B, HASPIN, HCK, HIPK1, HIPK2, HIPK4, IGF1R, IKBKB, IKBKE, ILK, INSR, IRAK1, IRAK3, IRAK4, ITK, JAK1, JAK2, JAK3, KDR, KIT, KSR1, KSR2, LATS1, LATS2, LCK, LIMK1, LIMK2, LMTK2, LRRK2, LYN, MAK, MAP2K1, MAP2K2, MAP2K3, MAP2K4, MAP2K5, MAP2K6, MAP2K7, MAP3K1, MAP3K10, MAP3K11, MAP3K12, MAP3K13, MAP3K14, MAP3K19, MAP3K20, MAP3K3, MAP3K5, MAP3K6, MAP3K7, MAP3K8, MAP4K1, MAP4K2, MAP4K3, MAP4K5, MAPK1, MAPK10, MAPK11, MAPK12, MAPK13, MAPK14, MAPK15, MAPK3, MAPK6, MAPK7, MAPK8, MAPK9, MAPKAPK2, MAPKAPK3, MAPKAPK5, MARK1, MARK2, MARK3, MAST1, MAST2, MATK, MELK, MET, MKNK1, MKNK2, MOK, MOS, MST1R, MTOR, MYLK, MYLK2, MYO3A, NEK1, NEK10, NEK11, NEK2, NEK3, NEK4, NEK6, NEK7, NEK8, NEK9, NIM1K, NLK, NPR2, NRBP1, NRBP2, NTRK1, NTRK2, NTRK3, NUAK1, NUAK2, OXSR1, PAK1, PAK2, PAK4, PAK6, PASK, PBK, PDGFRA, PDGFRB, PDIK1L, PDK1, PDK2, PDK3, PDK4, PDPK1, PIK3R4, PIM1, PIM2, PIM3, PINK1, PKMYT1, PKN1, PKN3, PLK1, PLK2, PLK3, PLK4, PNCK, PRKAA1, PRKAA2, PRKACA, PRKACB, PRKCA, PRKCB, PRKCD, PRKCE, PRKCG, PRKCH, PRKCI, PRKCQ, PRKCZ, PRKD1, PRKD2, PRKD3, PRKDC, PRKG1, PRKG2, PRKX, PRP4K, PTK2, PTK2B, PTK6, PXK, RAF1, RET, RIOK1, RIPK1, RIPK2, RIPK3, ROCK1, ROCK2, RPS6KA1, RPS6KA2, RPS6KA3, RPS6KA4, RPS6KA5, RPS6KA6, RPS6KB1, RPS6KB2, RPS6KL1, RSKR, SCYL1, SCYL2, SCYL3, SGK1, SGK2, SGK3, SIK1, SIK2, SMG1, SNRK, SRC, SRPK1, SRPK2, STK10, STK11, STK16, STK17A, STK24, STK25, STK26, STK3, STK33, STK36, STK38, STK38L, STK39, STK4, STK40, STYK1, SYK, TAF1, TBK1, TEC, TESK1, TESK2, TGFBR1, TGFBR2, TLK1, TLK2, TNIK, TNK2, TNNI3K, TP53RK, TRIB2, TRIB3, TRPM7, TSSK2, TSSK4, TTBK1, TTK, TYK2, TYRO3, UHMK1, ULK3, VRK1, VRK2, VRK3, WEE1, WNK1, WNK4, YES1, ZAP70
